Gene lists read by software from the paper's tables and supplementary files (Rummagene). Names were converted to human gene symbols, whatever the organism studied; row order is not kept.

Genes (24): MALT1 LYN BCL10 CARD11 RELA BTK NFKB1 GSK3B PLCG2 JUN RAF1 AKT1 SYK RAC1 XYLT2 IGH NFKBIE BLNK GRB2 FOS RASGRP3 NRAS HRAS VAV1
Column: pone.0117642.s012.xls-Sheet1-Unnamed_2
Caption: to the B cell signaling pathway that consists of 54 known genes (S3 Fig., **S8 Table**)  Information of the unigenes identified as homologous to molecules involved in the B cell receptor signaling pathway.(XLS)  Click here for additional data file

Genes (39): NFKB1 NFKBIE CDC42 TEC NRAS PLCG1 PDK1 ZAP70 XYLT2 CDK4 MALT1 RAF1 NCK1 CARD11 BCL10 JUN RHOA CD4 VAV1 CD3E FYN PAK1 FOS GSK3B PAK6 PAK4 AKT1 CBL DLG1 LCK PAK2 TNF RASGRP1 ITK RELA LCP2 GRB2 HRAS CD8B
Column: pone.0117642.s013.xls-Sheet1-Unnamed_2
Caption: to the T cell signaling pathway that consists of 83 known genes (S4 Fig., **S9 Table**)  Information of the unigenes identified as homologous to molecules involved in the T cell receptor signaling pathway.(XLS)  Click here for additional data file

Genes (34): TRAF3 TLR3 TOLLIP IRF5 TRAF6 TLR5 RAC1 TLR9 AKT1 IL12A IL1B CTSK CASP8 TLR7 IL12B JUN IRF7 MAPK8 TICAM1 TNF IFNAR2 IRF3 IFNAR1 STAT1 MYD88 NFKB1 TBK1 FOS IRAK4 IRAK1 TLR2 RELA TLR8 TLR1
Column: pone.0117642.s010.xls-Sheet1-Unnamed_2
Caption: unigenes mapped to the TLR signaling pathway consisting of 76 known genes (S1 Fig., **S6 Table**)  Information of the unigenes identified as homologous to molecules involved in the Toll-like receptor signaling pathway.(XLS)  Click here for additional data file

Genes (34): F13A1 PROS1 FGA C8G MASP2 C6 CFH C1QC VWF C5AR1 PLAUR F2 C7 F7 F5 CD59 F8 FGG CFI C9 PLAT C4A C2 C1S FGB BDKRB2 C8A PLG C8B C5 CFB C1R F10 KNG1
Column: pone.0117642.s011.xls-Sheet1-Unnamed_2
Caption: mapped to the complement signaling pathway that consists of 27 known genes (S2 Fig., **S7 Table**)  Information of the unigenes identified as homologous to molecules involved in the Complement and coagulation cascades.(XLS)  Click here for additional data file

Paper: PMC4344349
